Paper: PMC11676724
Source: Rummagene, which extracts columns of genes from supplementary tables. Genes are given as human symbols even where the study used another organism, and not in the table's order.

Column: ijms-25-13463.nxml-Table_1-Target_Genes
Genes (23): ICAM1 TNF PECAM1 PPBP KIR3DL1 IL1B TIE1 SMAD2 CDH5 TAGLN TEK CTNNB1 ACTB IL10 SNAI1 SELE CCL2 COL1A1 SMAD4 IL6 VIM ACTA2 PTGS2
